Paper: PMC10018941
Source: Rummagene, which extracts columns of genes from supplementary tables. Genes are given as human symbols even where the study used another organism, and not in the table's order.

Column: 12864_2023_9204_MOESM1_ESM.xlsx-Table_S11-Unnamed_4
Caption: common and the nonsynonymous SNPs (nsSNP) loci in Boer, Huai, and BoHuai goats. (Fig. S**1**)  Additional file 1: Figure S1. SNP intersection of BoHuai goat with Boer goat (male parent) and Huai goat (female parent)
Genes (547): ABCA13, ACOT7, ACOXL, ACTG1, ACTL8, ADAM9, ADAMTS5, ADARB2, ADCK1, ADCY8, ADD3, ADGRL2, ADGRL3, ADK, ADRA1D, AGFG1, AGTPBP1, AHCYL1, AHI1, AIRE, AKAP7, ALX3, ANGPT1, ANKRD42, ANKRD44, ANP32B, ANXA1, AP3B1, APBB1IP, ARFGAP3, ARHGAP17, ARHGAP21, ARHGEF10, ARHGEF4, ARID1A, ARMC3, ARRB1, ASB15, ASH1L, ATG2B, ATP10D, ATP2C1, ATP6V1A, ATP8A1, B3GNT7, BACH2, BAMBI, BANF2, BCAS2, BCL10, BCL2L1, BEND7, BFSP2, BICC1, BIRC6, BOD1L1, BPIFA2, BRD1, BRD10, BRINP3, BTBD8, CALD1, CALM1, CARNMT1, CASP8, CASQ2, CCDC150, CCDC3, CCDC7, CCL20, CCN1, CCND2, CCNY, CCSER1, CD28, CD53, CD96, CDC14B, CDH12, CDH18, CDH4, CDS1, CDV3, CELF2, CEP162, CFAP44, CFAP61, CHCHD3, CHI3L2, CIP2A, CLCA2, CLDN14, CLNK, CLRN3, CNTRL, COL11A1, COL17A1, COL24A1, COL4A2, COL4A3, COL4A4, COMMD10, COPS4, CPNE4, CPNE8, CPZ, CRACR2A, CSF1, CSGALNACT2, CSNK2A1, CTTNBP2NL, CUL2, DAW1, DCLK1, DDAH1, DDX10, DEFB115, DEFB116, DENND1A, DEPDC1B, DEUP1, DGKG, DIDO1, DLG2, DLL1, DNAH5, DNAI3, DNAJC1, DNAJC15, DNMT1, DOCK10, DOCK5, DPYD, DPYSL3, DRGX, DSCAM, DTD1, DTHD1, DZIP3, E2F2, E2F3, ECHDC3, EDEM2, EFCAB11, EHHADH, EIF3E, EIF3H, EIF4G3, EMC2, ENOX1, EPB41L4A, EPC1, EPSTI1, ERC1, ERCC6, ERICH6, ERMP1, ETNK1, ETS2, ETV5, ETV6, EVI5, EXOC4, EXT1, FABP5, FBLN7, FCHSD2, FCRL5, FGF19, FGF23, FHIT, FLNB, FNBP1L, FOXA2, FRMD6, FRMPD1, FRYL, FXR1, FZD3, FZD6, GABRR1, GABRR2, GALNT17, GALNT8, GAREM1, GDA, GDAP2, GFRA2, GINS1, GMEB1, GNG2, GPC5, GPR158, GPR160, GPR68, GRB2, GREB1L, GRID2, GRIK4, GRM8, GRXCR1, GSG1, GSK3B, GTF2B, GUCY2C, GULP1, HACD1, HBS1L, HELQ, HEPACAM2, HERC6, HEY1, HIPK1, HIVEP1, HIVEP3, HS2ST1, HS3ST3A1, HSD17B4, ID3, IGF2BP2, IKZF1, IL12RB2, IL7, INSC, IQSEC3, IRS1, ISM1, ITFG1, JAKMIP2, JPH3, KCNA1, KCNA6, KCNIP3, KCNK13, KCNN2, KCNU1, KCTD8, KIAA1217, KIAA1328, KIF16B, KIF26B, KIZ, KLF12, KLF3, KLHDC10, KLHL1, KLHL24, KLHL6, LAMA2, LARGE1, LARP4B, LDLRAP1, LIPH, LMBR1, LPAR1, LPAR3, LRATD2, LRGUK, LRRC20, LRRC75A, LRRC8B, LY86, MACROD2, MAGI2, MAL2, MAN1A2, MAP3K5, MAP4K3, MAPK4, MARCHF1, MC3R, MCF2L2, MCUR1, MED30, MEF2D, MERTK, MFSD2A, MINDY3, MIPOL1, MKLN1, MKX, MLANA, MLLT10, MPP7, MPPED1, MRPS28, MRTFA, MSRB2, MTCL1, MVB12B, MYB, MYO10, MYO3A, MYOCD, NAALADL2, NALF1, NBEA, NDST1, NDUFA9, NEBL, NEDD4L, NEGR1, NFIL3, NGF, NHLH2, NIN, NINL, NKX2-2, NKX2-4, NMT2, NPEPL1, NR1D2, NRDC, NRDE2, NSD2, NSMCE2, NTNG1, NUP205, ODAD2, ODF2L, OLFM3, OPTN, OSR2, OTP, OTUD1, OXR1, PAG1, PAPOLA, PARD3, PARP11, PAX1, PCDH15, PCDH9, PCMTD2, PCP4, PDCD1LG2, PDE3A, PDE4D, PDE4DIP, PDE8B, PDE9A, PDSS2, PELI1, PEX5L, PFKP, PHACTR4, PHF2, PHLDB2, PHLPP1, PHOX2B, PIBF1, PIK3R3, PIP4K2A, PKD2, PKHD1L1, PKIA, PKN2, PKP1, PLAAT1, PLCL1, PLEKHA2, PLXNA4, PODXL, POT1, PPARGC1B, PPP4R4, PRCP, PRKACB, PRMT8, PRR16, PRTFDC1, PRUNE2, PSMF1, PTCHD3, PTGFRN, PTPN13, PTPRD, PTPRM, PWP1, QDPR, RAB18, RAB28, RAB30, RALGAPA1, RALGAPA2, RANBP9, RAP1GAP2, RARB, RASGEF1A, RBFOX2, RBM47, RESF1, RET, RFPL4A, RHBDD1, RIMS2, RIN2, RIN3, RNF157, RNGTT, RNPC3, ROR2, RPA1, RPTOR, RSPO2, RTN4RL1, RXFP2, SAMD12, SAMD9, SAMM50, SCFD2, SCMH1, SEC62, SEC63, SEL1L2, SEPHS1, SEPTIN8, SEPTIN9, SETBP1, SETD4, SH3BP2, SH3GLB1, SH3PXD2B, SHB, SIDT1, SIKE1, SLAIN2, SLC16A1, SLC19A3, SLC24A3, SLC24A4, SLC35G2, SLC5A11, SLC6A17, SLCO2A1, SLIT2, SMARCAD1, SMARCD3, SMC5, SMG6, SNW1, SNX14, SOX30, SPAG9, SPARCL1, SPATA1, SPATA31C2, SPDL1, SPHKAP, SPICE1, SPINK1, SPTA1, SREBF2, SRGN, SSX2IP, ST6GALNAC1, STAB2, STK32B, STMN2, STX16, STX18, STX7, SUCNR1, SV2B, SYCP1, SYCP2L, SYDE2, SYN3, SYNCRIP, SYT4, SYT6, TACC1, TAF3, TBCA, TECRL, TENM4, TENT4A, TFAP2A, TGFA, TGFBR1, THAP12, THRB, THSD7B, TMEM117, TMEM131, TMEM132C, TMEM74, TMEM94, TMPRSS7, TNFSF11, TNIP2, TNPO3, TNR, TOLLIP, TOP2B, TOPBP1, TP53BP1, TPD52, TRIM33, TRPC4AP, TRPM2, TRPM3, TRPS1, TSPAN11, TTC23, TTC7B, TTF2, TTLL7, TYR, UBTD2, UNC79, USF3, USP13, USP46, UTP20, VANGL1, VEGFC, VPS13B, VPS8, VRK1, VSTM2A, VTCN1, VWC2, WASHC3, WDFY4, WDR25, WDR7, WDTC1, WIF1, XRN2, YIPF4, ZBTB10, ZBTB44, ZC2HC1A, ZC3H13, ZC3H6, ZFPM2, ZMYND11, ZNF169, ZNF287, ZNF317, ZNF407, ZNF622, ZNF704, ZNHIT6, ZPBP, ZSWIM5

Column: 12864_2023_9204_MOESM1_ESM.xlsx-Table_S12-Unnamed_4
Genes (195): ABCA13, ADAMTS12, AGFG1, AKAP13, AKAP7, ANKRD50, ANKRD6, ARHGAP21, ARMC2, ARMC3, ASB4, ASPM, ATP6V1A, ATP6V1G3, ATRNL1, AUH, B4GALNT3, BACH2, BCL2, BICC1, BICD1, BMAL2, CAB39, CACNA1C, CALCR, CCBE1, CCL20, CCND2, CDH20, CDH9, CDK14, CDK6, CFAP44, CFAP58, CHP2, CNTN3, CNTN6, COL4A3, COL4A4, CRB1, CTNNA1, CYTL1, DAW1, DCP1B, DENND6A, DEUP1, DPYSL3, DYNC1I1, EGLN1, EPHA6, ERC1, ESR2, ESRRG, EXT1, F13A1, FBXO38, FHIP1A, FHIT, FLNB, FMN2, FOXB2, FRY, FUT8, GABRA5, GABRB3, GABRG3, GATB, GFOD1, GNG11, GPR158, GRAMD1C, GRB2, GRIK2, HEPACAM2, HPSE2, HS3ST4, IBTK, IRS1, JAKMIP1, JAKMIP2, KCNN2, KCNT2, KIAA1217, KIF3A, KPNA6, L2HGDH, LMO3, LRRC4C, MAGI1, MAP4K5, MCPH1, MCUR1, MDGA1, MDGA2, MDN1, MEIKIN, MGAT5B, MMP16, MSRB2, MSX1, NAALADL2, NEBL, NEMF, NEURL1B, NINJ2, NR5A2, NRXN1, ORC4, OXR1, PAMR1, PCDH15, PCDH9, PDE3A, PDK4, PIBF1, PIP4K2A, PKHD1, PON3, PPP1R9A, PRICKLE2, PROX1, PRTFDC1, PRUNE2, PSMD7, PTF1A, PTPDC1, PTPRG, R3HDM2, RAD52, RANBP9, RCN2, RET, RGS22, RHBDD1, RNF19A, RNGTT, RPS29, SCGB3A2, SEC11C, SEC14L1, SEMA4D, SEPTIN8, SEPTIN9, SESN1, SH3PXD2B, SIDT1, SIRT5, SLC19A3, SLC25A13, SLC2A9, SLC8A1, SLCO3A1, SMCO2, SNX31, SORCS3, SOX13, SOX5, SP140, SPAG1, SPAG6, SPATA31C2, SPHKAP, SPICE1, SPINK1, SPTAN1, SPTLC1, ST3GAL5, ST8SIA2, STK10, STK3, STK32A, SV2B, SYK, TBC1D7, TBL1XR1, TCF4, TENT4A, THRB, TM4SF20, TMEM94, TMX1, TSNAX, UBTD2, USF3, VPS13A, VPS50, VWC2, WDR1, WNK1, ZBTB41, ZCCHC2, ZNF385B, ZNF532, ZPBP, ZRANB3
